Source: Rummagene, which extracts columns of genes from supplementary tables. Genes are given as human symbols even where the study used another organism, and not in the table's order.

Genes (6): AKT1, CD86, IL10, IL4, IL6, MRC1
Column: 12951_2025_3859_MOESM1_ESM.docx-1-Gene

Paper: PMC12752269
